Paper: PMC6425703
Gene lists read by software from the paper's tables and supplementary files (Rummagene). Names were converted to human gene symbols, whatever the organism studied; row order is not kept.

Column: 12881_2019_782_MOESM1_ESM.xlsx-Sheet2-Gene
Caption: After the data acquisition and analysis, a total of **1**  Table S1. The full filtering variants of the genetic testing panel. (XLSX 62 kb)
Genes (97): ANO10, HTRA1, LTBP4, POMT2, GPR143, MID1, PEX2, COL6A2, GUSB, NHS, KCNC3, PITX3, USH2A, CEP164, MERTK, TRIM37, PLOD1, CHN1, TWIST1, ADAMTS18, KMT2D, CEP41, LAMB3, COL4A4, IMPG1, CEP135, MT-ATP6, NEB, NPHP4, PRSS56, MAPT, TERT, GFER, CYP7B1, DNA2, MRE11, NPHP1, KIZ, PABPN1, MSH2, CEP290, COL4A5, COL11A1, CPLANE1, NR2E3, MYOC, GBA2, ATP2C1, ALMS1, MLPH, ERCC6, KDM6A, SYNE1, ABCB6, ABCC2, PCARE, INPP5E, ZFYVE26, MT-ND1, ATM, RECQL4, C1QTNF5, SEPSECS, NPC1, AFG3L2, CRPPA, TGFBR1, TTN, NEUROD1, COL4A1, POLG, COL18A1, ANAPC1, PCDH15, TNXB, VAX1, GPR179, MSTN, RB1, TYR, VSX1, ARL13B, ZNF469, MCPH1, ATXN7, CUBN, ROBO3, SYNE2, PTCH2, TBX1, AP5Z1, KIF7, HSPG2, AGXT, LYST, RAD21, RP1L1
